Paper: PMC5352137
Source: Rummagene, which extracts columns of genes from supplementary tables. Genes are given as human symbols even where the study used another organism, and not in the table's order.

Column: pgen.1006636.s012.xlsx-S2_Table-Unnamed_3
Caption: these 20 genes encode proteins that have known roles in melanocyte differentiation (Fig 1C, **S2 Table**)  Microarray expression values for 20 genes annotated at ZFIN as “melanoblast”, “melanocyte”, or “pigment cell”.(XLSX)  Click here for additional data file
Genes (18): DCT, EMC8, MC1R, MITF, MLPH, OCA2, PMEL, RAB32, SLC24A4, SLC24A5, SLC39A10, SLC45A2, SPR, SYNGR1, TFAP2E, TRPM1, TYR, TYRP1

Column: pgen.1006636.s020.xlsx-S10A_Table_SE_neither-Unnamed_6
Caption: Fig. Of these, 530 (81%) are bound by both MITF and TFAP2A (Fig 3E, **S10 Table**)  Coordinates of super-enhancers identified in human primary melanocytes and associated genes.(XLSX)  Click here for additional data file
Genes (9): CYTH3, LGALS3, PKD2, SH3GL1, TBC1D2B, TBL3, TUBD1, TYRP1, UBL3

Column: pgen.1006636.s020.xlsx-S10B_Table_SE_TFAP2Aonly-Unnamed_6
Genes (24): ACTG1, CHMP2A, DUSP6, EDC4, FLACC1, FUZ, IRX5, KCTD10, KIT, MGRN1, NPPB, PARD6G, PKNOX2, RUNX3, SERPINF1, SETD1B, SPARC, TCFL5, TLN1, TMEM184B, TNRC18, ULK1, VCPKMT, XRCC3

Column: pgen.1006636.s020.xlsx-S10B_Table_SE_TFAP2Aonly-Unnamed_8
Genes (12): ACTB, ADNP2, CENPT, CSNK1E, DIDO1, KIAA2013, KLC1, MED25, MMP17, SMYD4, TRAK2, UBE2M

Column: pgen.1006636.s020.xlsx-S10C_Table_SE_MITFonly-Unnamed_6
Genes (67): ABCB5, ANKFY1, ANKRD28, ANKRD44, ATM, ATP2A2, C1orf198, C1orf35, C6orf136, CALD1, CENPU, CERS5, CHD2, CMTM4, CTNND1, DCT, DNAJA4, DNAJC13, F7, FMN1, GAS2L1, GPAT4, HACL1, IFI16, IL24, INO80E, ISY1, KIT, LEF1, LGALS3, LONRF1, LTN1, MBNL2, MEF2C, MLANA, MRPS21, MTHFD1L, MX1, MYO10, MYO5A, NARS2, PAG1, PDF, PLEKHA2, PPFIBP1, RAP2B, RENBP, REV3L, RPS11, SLC11A2, SLC18B1, SLC24A5, SNX25, SOCS6, SORT1, SS18L1, ST3GAL6, ST8SIA6, TMEM236, TYR, USP48, WDR82, WIPI1, ZC3H13, ZFAT, ZNF366, ZNF608

Column: pgen.1006636.s020.xlsx-S10C_Table_SE_MITFonly-Unnamed_8
Genes (30): ACSL1, ANAPC7, APH1A, ARF1, ATAT1, BPGM, CAPN9, CNBP, CYB5D2, DYNC1LI2, EWSR1, FCMR, GCNT2, HACD1, HCFC1, HIGD1C, LIMA1, MCF2L, MX2, NKX6-3, PPM1M, PSMA7, RTTN, RWDD2B, SKIC8, SOCS4, STAM, TACC1, TAOK2, TRAF3IP2

Column: pgen.1006636.s020.xlsx-S10D_Table_SE_both-Unnamed_6
Genes (488): ABHD14A, ACTN4, ADGRG3, ADNP, AGPAT1, AGPAT2, AHNAK, AHRR, AKNA, ALX1, ALYREF, AMDHD2, ANKDD1A, ANKRD13D, ANKRD39, ANP32A, ANXA2, ANXA5, AP1S3, AP2M1, AP5Z1, ARFGAP3, ARHGAP1, ARHGEF2, ARID1B, ARID4A, ARSG, ASAP2, ATF4, ATG101, ATG9A, ATMIN, ATP1A1, ATP6V0D1, ATRIP, ATXN2L, ATXN7L3, AURKAIP1, AVIL, B4GALT3, BAIAP2, BCAR1, BCKDK, BCL2, BCL2L12, BCL2L2-PABPN1, BHLHA9, BRD1, BRD2, BRI3, BSN, BUD31, C12orf76, C14orf119, C19orf12, CABLES1, CAP1, CAPG, CAPN10, CAPS, CBARP, CCAR2, CCDC154, CD2BP2, CD44, CD58, CD59, CD63, CD81, CDC42EP3, CDCA4, CDH1, CDKN2C, CEBPE, CEBPZ, CEP68, CHD3, CHST3, CLDN15, CLIC4, COA3, COASY, COPZ2, CORO1C, CPEB2, CPEB4, CRACR2B, CROCC, CTCF, CTSB, CTSZ, CUL9, CXXC5, CYC1, CYP27A1, DAAM2, DAB2, DBNDD1, DCDC2B, DDX47, DENND4B, DHX16, DIP2C, DLG4, DNAI2, DSN1, DSTYK, DTYMK, DUSP10, DYNC2I2, DYNLT4, EDNRB, EIF2B1, EIF4A1, EMP1, ENO2, EPN1, EPS8, EPS8L2, ERCC1, ERF, ESYT2, ETF1, ETS1, ETV2, ETV5, EVA1B, FADS1, FAM131A, FAM53A, FAM53B, FARP2, FASTK, FAU, FBXO32, FEM1B, FLOT1, FNIP2, FOSL1, FRMD8, FTH1, FTL, FTSJ3, FYN, G6PC3, GEMIN4, GET3, GIGYF1, GMPR, GPBAR1, GPR137B, GPR153, GPX4, GSE1, GSN, GSTO1, GYPC, H1-10, H2AC12, H2AC4, H2AX, H4C11, HDAC7, HGFAC, HNRNPM, HOXA6, HOXB7, HOXC8, HSPA1A, HSPA6, HSPB1, HSPB9, IDI1, IER2, IFFO1, IFI35, IFT80, IFT81, IGFBP7, IGFLR1, ILKAP, IMP3, IMPDH2, INPP5E, IRF2BP2, IRF2BPL, IRF9, IRS2, ISG20L2, ITGB1BP1, ITPK1, ITPKB, JUNB, KAT2B, KCNAB2, KCNE1, KIF13B, KIRREL1, KLF16, KLF6, KLF9, KLHDC4, KLHL21, KMT2E, KPTN, KREMEN2, LARP1, LASP1, LENG8, LHFPL2, LIMD2, LMAN1L, LMNA, LMTK1, LONP2, LONRF1, LSMEM2, LY6G5B, LYST, LZTS1, MAGOH, MAP3K12, MAP4, MARK3, MAT2A, MAZ, MBP, MC1R, MED15, MESD, METTL23, METTL9, MFSD12, MGAT1, MGAT4B, MICAL1, MICAL3, MLXIP, MMP14, MMP17, MNT, MOXD1, MRAP, MRM2, MRPS23, MSL1, MTMR10, MTMR11, MTSS2, MTX1, MUS81, MYC, MYH9, MYL12B, MYO9B, NAB2, NACC2, NADK, NANOS3, NAPRT, NAT14, NAV2, NCOR2, NCS1, NDE1, NDST1, NDUFA13, NDUFS3, NEDD4L, NEK6, NEK9, NFE2L2, NFS1, NHERF2, NIBAN2, NINJ1, NOL3, NOLC1, NPIPB3, NQO1, NR2F2, NR4A2, NRP2, NTAN1, NTMT1, NTN3, NUDT3, NUMA1, NUP54, OCA2, ORAI3, OSBPL9, PA2G4, PAF1, PAX3, PBXIP1, PCBP1, PCDHGC5, PDE6G, PDK2, PGPEP1, PHF1, PHLDA1, PHLDA3, PI4KB, PIAS4, PICK1, PIGQ, PIK3CD, PINLYP, PIP4K2A, PKNOX2, PLCD3, PLEC, PLEKHA4, PLXNA1, PLXNC1, PNKP, PNMA1, POLDIP3, POLM, POLR1A, PPARA, PPIF, PPP1R14B, PPP1R37, PPP4C, PRCD, PRLH, PRXL2B, PSAP, PSMB3, PSMB7, PSRC1, PTDSS2, PTMA, PTPA, PTPN1, PTPRJ, PTTG1, QDPR, QPCT, R3HCC1L, RAB38, RAB8A, RAD23A, RAI1, RARA, RASA3, RASSF1, RASSF3, REV3L, RGS10, RGS20, RHOT2, RNF225, RPL18, RPL27A, RPL35, RPLP0, RPS15, RPS9, RREB1, RTN4RL1, RXRA, SCARB1, SCD, SCRIB, SCYL1, SDCBP, SDIM1, SELPLG, SH2B3, SIGMAR1, SIPA1, SKI, SLC16A3, SLC16A6, SLC22A16, SLC25A11, SLC25A34, SLC2A9, SLC30A2, SLC35G6, SLC39A13, SLC3A2, SLC66A2, SLC6A6, SMAD7, SNAI2, SNX17, SNX9, SOX13, SPAG9, SPATA32, SPCS1, SPEF1, SPTBN5, SREBF1, SRP14, SRRD, SRRT, ST3GAL4, ST3GAL5, STK24, STK32C, STOML1, STXBP1, SUOX, SURF2, SYT14, TACC1, TADA2B, TAF10, TANGO6, TBC1D10A, TBC1D10C, TBC1D14, TBC1D16, TBC1D7, TBX4, TDRD10, TEAD1, TFAP2A, TGIF1, THAP7, THRAP3, TKT, TMEM138, TMEM150A, TMEM160, TMEM179, TMEM240, TMEM51, TNRC18, TNS2, TOB2, TOLLIP, TOMM7, TONSL, TPCN2, TPRN, TRAF2, TRDMT1, TRIB2, TRIM41, TRIM8, TRPV2, TSHZ1, TSPAN14, TSSK3, TTYH3, UBC, UBXN1, UGCG, ULK4, UPK2, UPK3A, USP36, UTP11, UVSSA, VAMP2, VGLL4, VPS37B, WBP11, WDR46, WDR81, XRCC5, YPEL4, YWHAZ, ZC3H12C, ZCCHC14, ZCCHC24, ZDHHC16, ZDHHC7, ZDHHC8, ZEB2, ZFP36L1, ZMIZ1, ZMYND8, ZNF106, ZNF213, ZNF219, ZNF487, ZNF517, ZNF541, ZNF692, ZNF843

Column: pgen.1006636.s020.xlsx-S10D_Table_SE_both-Unnamed_8
Genes (270): ABHD14A-ACY1, ABHD17A, ABR, ACOT7, ADAMTS4, ADGRG1, AEBP1, ANAPC11, ANKRD13A, ANKZF1, APOL1, APOLD1, ARHGEF40, ARL3, ARPC1B, ARPC2, ARPC5L, ASB6, ATG13, ATG4B, ATP6V1B2, BAIAP2, BCL2L2, BCL9L, BECN1, BEST1, BICRA, BIN3, BMF, CAPN12, CAPN15, CAPN3, CARD19, CCNF, CCNL2, CDH1, CDH24, CDH3, CDK5RAP3, CELSR2, CEMP1, CENPN, CEP295NL, CHRM1, CHRNB1, CIC, CLCN7, CLP1, CLSTN1, COPG1, CORO1C, CRTC2, CSK, CSNK1D, CSPG4, CSRP1, CTDSP2, CTRB1, CYB5D1, DAG1, DAZAP1, DBP, DCPS, DDB1, DDX55, DHX37, DIPK1B, DPH1, DPM1, DUSP4, DVL2, DVL3, EEF1G, EEF2, EFEMP2, EGFL8, EHD4, EIF2B4, EIF4B, EIF4G1, EPS15, ETNK2, EXOC3L1, EXOSC1, FAXDC2, FBXL19, FBXW5, FCGR2A, FDFT1, FEN1, FLYWCH1, FOSB, GADD45GIP1, GAPDH, GATAD2A, GBA1, GGCX, GJD3, GNAI2, GNB1, GNL3, GRK2, GSDMD, GYS1, H2AJ, H2BC12, H2BC3, H3C8, H4C12, HDAC5, HIP1R, HMBS, HNRNPA3, HNRNPF, HOXA7, HSD11B2, HSPA1L, HSPA9, IGSF6, IL6R, INF2, ITGA3, JMJD6, KDSR, KMT2B, LAMTOR1, LENG9, LOXL1, LRP8, LRSAM1, LZTR1, MAEA, MAP1LC3B, MAP3K3, MAP7D1, MARCKSL1, MEF2D, METTL25B, METTL9, MIDEAS, MLPH, MOCS1, MRPL43, MTCL2, MUC5B, MYL12A, MYLIP, NAPA, NDUFAF3, NKPD1, NME1, NMT1, NR1D1, NR4A1, NUDT1, NUP50, OTUD7B, OXLD1, PACSIN2, PAPOLB, PARP10, PCBP2, PDXDC1, PEX26, PHF5A, PIP4K2B, PLCB3, PLEKHF1, PLEKHM2, PNPLA2, PPIF, PPP1CA, PPP1R15A, PPP1R18, PPRC1, PPT1, PRAM1, PRKCD, PRKD3, PSMA3, PSMC3, PTOV1, PTPMT1, PTRH1, PUF60, PXN, RAB5B, RANBP1, RANBP3, RBM39, RBM42, RCAN1, RGL2, RGS12, RIPOR1, RNH1, RNPEPL1, RPL8, RPS10, RXFP4, SAMD4B, SBNO2, SCARB2, SEC16A, SERHL2, SFSWAP, SGSM2, SIAH1, SLBP, SLC16A6, SLC1A4, SLC25A25, SLC48A1, SLC7A5, SLC7A8, SOX10, SPTAN1, SQSTM1, SRF, SRRM1, SSH1, SSNA1, SSU72, ST6GALNAC2, STK11, STK40, STX7, SURF4, TBC1D10B, TBX2, TCF25, TFIP11, TGFB1I1, TLCD3A, TMED10, TMEM107, TMEM250, TNFRSF14, TPM4, TRAK1, TRPM1, TRPM5, TSEN34, TTLL4, TTYH2, TUBB, TUFM, TXNL4A, U2AF2, UFSP1, URB1, UTP25, VAC14, VEZF1, VIM, WDFY1, WDR1, WFIKKN1, WHRN, WIPI1, WNT7B, XRCC1, YWHAG, ZC3H4, ZFTRAF1, ZNF628, ZNF672, ZNF687, ZNF688, ZSWIM4

Column: pgen.1006636.s020.xlsx-S10D_Table_SE_both-Unnamed_10
Genes (5): DPH1, JMJD6, MLPH, SOX10, TRPM1
